Paper: PMC10570512
Source: Rummagene, which extracts columns of genes from supplementary tables. Genes are given as human symbols even where the study used another organism, and not in the table's order.

Column: Data_Sheet_1.xlsx-DataSheet-Mapped_Gene
Caption: of meta-analysis results for the United Kingdom Biobank and QBB cohorts is presented in **Supplementary Table 5**  Click here for additional data file
Genes (32): APOB APOC3 CALCB CEACAM16 CYP2R1 DMD DNMT3B FLG2 GALNT17 GC GOLGA6D GPLD1 HS1BP3 HSD17B11 HSD17B13 HSD17B3 MED23 NADSYN1 NCAN PDE3B PSMA1 R3HDM1 RAB3GAP1 RBFOX1 RRAS2 SLC4A4 SMCP SPON1 SYNDIG1L TUBA8 ULK4 ZRANB3

Column: Table_1.xlsx-Supplementary_Table_1-Unnamed_1; Table_1.xlsx-Supplementary_Table_1-Unnamed_12
Caption: concentrations with a p value of less than 5 × 10−05 are presented in **Supplementary Table 1**  Click here for additional data file
Genes (16): CEACAM16 DMD DNMT3B GALNT17 GC GOLGA6D GPLD1 HS1BP3 HSD17B3 R3HDM1 RAB3GAP1 RBFOX1 SYNDIG1L TUBA8 ULK4 ZRANB3

Column: Table_2.XLSX-Supplementary_Table_2-Unnamed_1
Caption: in the United Kingdom Biobank (8) were replicated in the QBB cohort, around 87% (**Supplementary Table 2**)  Click here for additional data file
Genes (17): APOB APOC3 CALCB CYP2R1 FLG2 GC HSD17B11 HSD17B13 MED23 NADSYN1 NCAN PDE3B PSMA1 RRAS2 SLC4A4 SMCP SPON1
